Source: Rummagene, which extracts columns of genes from supplementary tables. Genes are given as human symbols even where the study used another organism, and not in the table's order.

Genes (12): CD74, CSF1R, CTNND2, FBXL7, FIBCD1, HMCN2, HTR4, IKBKB, QRFP, STX5, TCOF1, TF
Column: animals-15-03269.nxml-Table_4-Candidate_Genes

Paper: PMC12649676
